Paper: PMC9400013
Source: Rummagene, which extracts columns of genes from supplementary tables. Genes are given as human symbols even where the study used another organism, and not in the table's order.

Column: Data_Sheet_1.docx-0-Unnamed_0
Caption: custom scripts written in R. Resulting QC metrics and analysis can be found in **Supplementary Figures 1–4**  Click here for additional data file
Genes (221): ABI3 ADA2 AHSP ALDH1A1 ALG10 APOBR AQP9 ARC AREG ARHGAP18 ARL11 ATF3 BCL2A1 BMP2K C2 C5AR1 C9orf72 CA2 CAVIN2 CCDC88A CCL7 CCR1 CCR5 CD163 CD180 CD1C CD1E CD28 CD300E CD300LF CD300LG CD83 CD84 CD86 CD8A CDCP1 CFP CH25H CLEC10A CLEC12A CLEC4E CLEC5A CMA1 COXFA4L3 CPVL CTSS CX3CR1 CXCL2 CXCL3 CXCL5 CXCL8 CXCR4 CYBB CYP2S1 CYTIP DAPP1 DMXL2 DOCK2 DOCK8 DSC2 DUSP2 DUSP5 ENHO ENPP5 EREG EVI2B FBP1 FCER1A FCGR3A FCMR FCN1 FFAR2 FFAR4 FGR FMNL2 FPR1 FPR3 FYB1 GDF10 GNLY GPBAR1 GPR183 GPR34 GPR82 GZMB GZMH H2AC8 H3C1 HLA-DOA HLA-DQA1 HOXB6 HPSE IER5 IGFBP1 IGSF6 IKZF1 IL10 IL10RA IL1B IL33 IL7R ITGAL ITGAM ITGAV ITGB2 ITLN1 JPH4 KCNA3 KCNJ2 L1TD1 LACC1 LAIR1 LAPTM5 LILRB2 LILRB4 LILRB5 LIPA LPAR5 LTA4H LYN LYZ MARCO MATK MCEMP1 ME2 MERTK MFAP5 MMP3 MMP9 MNDA MPEG1 MPZL2 MRC1 MS4A7 MSR1 MYO5A NAMPT NCEH1 NCF1 NCKAP1L NDNF NFAM1 NFE2L3 NKG7 NLRC4 NLRP3 NOD2 OLR1 OSM OTUD1 OTULINL P2RY1 PHIP PI16 PIK3AP1 PIK3CG PKP1 PLA2G2D PMAIP1 PRAM1 PRF1 PROK1 PTGS2 PTPRC PTPRJ RBM47 REL RETN RGS1 RNASE2 RNASE3 S100A12 S100A8 S100A9 S1PR4 SCIMP SDS SELE SIGLEC10 SKIL SLC16A3 SLC16A6 SLC25A19 SLC25A24 SLC43A2 SLC46A2 SLC4A7 SLC7A7 SMPDL3A SNX10 SOCS1 SOCS6 SORL1 SOWAHD SRGN STARD4 STC1 SUCNR1 SV2B SYK TCHH TGFBR1 TIMD4 TLR2 TLR4 TLR7 TLR8 TM6SF1 TMPPE TNFAIP3 TNFAIP6 TNFSF8 TRIM58 VGLL2 VPS13A VPS13C VSIG4 VWF XPNPEP2 ZDBF2 ZNF460

Column: Data_Sheet_1.docx-1-Intact
Caption: custom scripts written in R. Resulting QC metrics and analysis can be found in **Supplementary Figures 1–4**  Click here for additional data file
Genes (452): ACAP1 ACSL1 ACTA2 ACTN1 ACTR2 ACVRL1 ADAM8 ADAMTS1 ADAMTS4 ADCY4 ADGRE2 ADH1B ADIPOQ ADRB1 AEN AOC3 APLN APLNR APOBR APOD APOL6 AQP7 AQP9 ARAP3 ARHGAP18 ARHGEF15 ATF3 ATP6V1A AVPR1A AVPR2 BAZ1A BCL2A1 BCL6B BEX2 BIRC3 BIRC5 BLTP3A BMP2 BMP2K BTNL9 C11orf21 C2CD4B C3orf80 CA2 CAPZA1 CASKIN2 CBL CCDC163 CCDC88A CCL19 CCL2 CCL8 CCN1 CCNYL1 CCR1 CCR2 CCR5 CCZ1B CD1C CD1D CD1E CD24 CD300E CD300LG CD36 CD3D CD3E CD48 CD69 CD79A CD79B CD83 CD8A CD93 CDC20 CDC6 CDH11 CDH5 CDK18 CDKN1A CDKN2B CEMIP CGAS CH25H CHST15 CIDEC CIMIP2B CKAP2 CKS2 CLEC14A CLEC4E CLEC5A COL12A1 COL15A1 COL1A1 COL3A1 COL4A1 COL4A2 COL5A3 COL8A1 CPXM1 CRIM1 CST6 CTHRC1 CTPS1 CXCL1 CXCL10 CXCL2 CXCL3 CXCL6 CXCL8 CXCL9 CXCR3 CYP26B1 CYRIB DAPP1 DIPK2B DLX5 DMKN DOCK8 DOK3 DSC2 DSE DUSP10 DUSP2 DUSP4 DUSP5 EDEM1 EGR1 EGR2 EGR3 EML4 ENTPD7 EPAS1 EPHA2 EPHB3 ERAP1 ESAM ESPL1 ETS1 EVI2B EXOC3L1 F2R FABP4 FAM167B FAS FASN FCGR1A FCN1 FGF7 FHOD1 FIBIN FICD FNDC1 FOSL1 FOXS1 FPR1 FYB1 FZD5 GAPT GASK1B GBP1 GBP3 GBP4 GBP5 GJA4 GNB4 GNLY GPAM GPD1 GPR183 GPR4 GPR65 GPR68 GPR84 GPRIN3 GSDMB GZMA GZMB GZMH GZMK HAPLN3 HBA2 HBB HCAR2 HEATR3 HEY1 HEYL HLA-B HLA-DOA HMGCR HMGCS1 HSPA12B HSPA6 HSPB7 HSPH1 ICAM1 ICAM3 IFNE IGFBP3 IGFBP7 IGLL5 IKZF1 IL1B IL2RG IL32 IL6 IL7R INHBA ITGA4 ITGAL ITGAX ITGB7 JAG2 JAK2 JAK3 JCAD JCHAIN KBTBD2 KCNA3 KCNIP2 KDR KIAA0040 KIF20A KLF6 KLHL5 KPNA2 LACC1 LAT2 LBR LCP1 LCP2 LDLR LHX6 LIPE LOXL2 LRRC15 LRRC4 LTBP2 MAFF MAPK11 MAPK12 MAPK13 MARCKSL1 MARS2 MATN2 MCAM MDFI MDM2 MEOX1 MICALL1 MICALL2 MKI67 MMP1 MMP13 MMP15 MMP3 MSC MSMO1 MTHFD2 MXD1 MYCT1 MZB1 NABP1 NACC1 NAMPT NBN NECTIN4 NES NEURL1B NFKBID NFKBIE NID1 NKG7 NLRC5 NME1 NOD2 NOS3 NOTCH1 NOTCH3 NPC1 NR4A1 NR4A2 NRARP NRP2 NUAK1 ORAI2 OSM OTULIN PCDH1 PENK PHF6 PHLDA1 PI16 PICALM PIK3AP1 PIK3CG PILRB PIM2 PLIN1 PLIN4 PLK1 PLK2 PLVAP PNP PODNL1 PODXL POSTN PPIL1 PPP1R15A PPRC1 PRAG1 PRF1 PRKACB PRKX PROB1 PSME4 PTGS2 PTPN7 PTPRC PTPRJ PTX3 PVR RAC2 RAC3 RANBP6 RASIP1 RBM12 RESF1 RFLNB RGS1 RGS2 RGS3 RGS4 RNF125 RNF207 ROBO4 RPP40 RRM2B RUNX3 S100A12 S1PR1 SAMD9 SAMD9L SCYL2 SDE2 SELL SEMA3F SEMA4A SEMA6B SEPTIN4 SERPINB9 SERPINE1 SERPINE2 SEZ6L2 SGPL1 SGTB SH2D2A SH2D3C SHANK3 SHLD3 SHTN1 SIGLEC10 SIT1 SIX4 SLAMF7 SLAMF8 SLC16A6 SLC19A3 SLC20A1 SLC25A22 SLC25A24 SLC2A3 SLC2A6 SLC38A5 SLC46A2 SMC4 SNX10 SOX7 SPAG4 SPAG5 SPARC SPHK1 SPN SPNS2 SPOCK2 SPP1 SPRED1 SPRED3 SPRY1 SPRY4 SQLE SRD5A1 SRGN ST14 STARD4 STAT1 STK17A STK17B SUCNR1 SYTL1 TAP1 TASL TBC1D10C TBX2 TBX3 TCIM TES TET3 TFRC TGFBR1 TGM2 THBS1 THBS2 THRSP THY1 TIE1 TINAGL1 TIPE1 TK1 TLR1 TLR2 TM4SF18 TMC8 TMEM132A TMEM87B TNFAIP3 TNFAIP6 TNFRSF10D TNFRSF12A TNFRSF4 TOP2A TRAF3 TRAF3IP3 TRIB2 TTPAL TUBA1C TYMS UBE2C UNC5B URB2 VEGFA VWF WARS1 WDFY1 ZAP70 ZBED4 ZC3HAV1 ZNF217 ZNF267 ZNF697 ZWINT

Column: Data_Sheet_1.docx-1-Liberase
Caption: custom scripts written in R. Resulting QC metrics and analysis can be found in **Supplementary Figures 1–4**  Click here for additional data file
Genes (255): ACE ACTA2 ACTN1 ADAM33 ADAM8 ADAMTS4 ADH1B ADH1C ADIPOQ ADRA2A ADRA2C AIF1L AKAP12 ANGPTL7 APLN APLNR APOD AQP7 AQP9 ARAP3 ARHGEF15 ASPN ATF3 AVPR1A BAMBI BCL2A1 BCL6B BIRC3 BTNL9 C11orf21 C19orf73 C1QTNF2 C1orf115 C2CD4B C3 CALHM5 CAMK2N1 CCDC163 CCL14 CCL19 CCL21 CCR2 CCR7 CD1C CD1E CD27 CD300E CD300LG CD34 CD36 CD3D CD3E CD48 CD69 CD79A CD79B CD8A CD93 CDH5 CDK18 CHAD CHRDL1 CIDEC CILP2 CKB CLDN5 CLEC14A CLEC5A CNN1 COL5A3 COMP CRABP2 CST6 CST7 CTHRC1 CTSW CX3CL1 CXCL10 CXCL14 CXCL2 CXCL3 CXCL9 CXCR3 DACT2 DLL4 DPP4 DPT DUSP4 EGFL7 EPHA2 ESAM F2R FABP4 FABP5 FAM167A FAM167B FAM180B FAS FBLN2 FCN1 FGFBP2 FHL1 FNDC5 FOSL1 FOXS1 G0S2 GALNT16 GBP1 GBP4 GBP5 GDF10 GJA4 GNLY GPAM GPD1 GPIHBP1 GPR68 GPR84 GPRC5B GZMA GZMB GZMH GZMK HBA1 HBA2 HBB HCAR2 HCST HES4 HEY1 HIP1R HLA-B HMGA1 HSPA12B HSPA6 HSPB7 ICAM3 IGLL5 IL2RG IL32 IL33 IL7R INHBB IRX6 ISG20 ITGA11 ITGA4 ITGAL ITGAX ITGB7 ITM2A JAG2 JCHAIN KANK3 KCNA1 KCNA3 KCNIP2 KDR KIAA0040 LCP1 LDLR LIMD2 LIPE LOXL1 LOXL2 LOXL4 LPL LRRC32 MAFF MAP1LC3C MARCKSL1 MATK MATN2 MDFI MEIS3 MEOX1 MFAP5 MMP15 MYOC MZB1 NBEAL2 NECTIN4 NES NKG7 NPR1 NR4A2 NRARP OLFML3 PCDH1 PEAR1 PI16 PILRB PIM2 PKN3 PLIN1 PLIN4 PLVAP PNMT PPP1R14A PRF1 PTPN7 RAC2 RARRES2 RASAL3 RASIP1 RBP7 RFLNB RNF125 RNF207 ROBO4 RRAD S100A12 S100B S1PR4 SCRN1 SEMA3F SEMA6B SFRP4 SHANK3 SLAMF7 SLAMF8 SLC2A3 SLC38A5 SLC5A3 SOX15 SOX17 SOX18 SOX7 SPN SPOCK2 SPON2 SPP1 SPRY4 SYTL1 TBC1D10C TBX2 TBX3 TCAP THRSP TINAGL1 TIPE1 TM4SF1 TMC8 TMEM204 TMEM88 TNFAIP3 TNFRSF18 TNFRSF4 TPBGL TRAF3IP3 VEGFA WNT10B WNT11 XPNPEP2 ZAP70

Column: Data_Sheet_1.docx-1-LibFlavo
Caption: custom scripts written in R. Resulting QC metrics and analysis can be found in **Supplementary Figures 1–4**  Click here for additional data file
Genes (308): ABLIM1 ACE ACKR1 ACTA2 ACTN1 ACVRL1 ADAM33 ADAM8 ADAMTS4 ADCY4 ADH1B ADH1C ADIPOQ ADRA2A ADRA2C AIF1L AKAP12 AKR1C3 AMOTL2 APLN APLNR APOD AQP7 AQP9 ARAP3 ARHGEF15 ASPN ATF3 AVPR1A AVPR2 BAMBI BCAM BCL2A1 BCL6B BHLHE40 BIRC3 BTNL9 C11orf21 C1QTNF2 C1orf115 C2CD4B C3 CA2 CALHM5 CAMK2N1 CARD10 CCDC163 CCL14 CCL8 CCN1 CCR2 CCR5 CD1C CD1E CD2 CD300E CD300LG CD34 CD36 CD3D CD3E CD69 CD83 CD8A CD93 CDH5 CH25H CHRDL1 CIDEC CIITA CILP CLDN5 CLEC10A CLEC14A CLEC5A CNN1 COL15A1 COL1A1 COL5A3 CORO6 CRABP2 CST7 CTHRC1 CTSW CX3CL1 CXCL10 CXCL14 CXCL2 CXCL3 CXCL8 CXCL9 CXCR3 CYP26B1 CYTL1 DIPK1B DIPK2B DLL4 DPP4 DUSP4 DUSP5 DYNLT4 ECSCR EDN1 EGFL7 EPHA2 EPHB4 ESAM EXOC3L1 F2R FABP4 FAM110D FAM167B FAM180B FBLN1 FBLN2 FCN1 FHL1 FLNC FNDC1 FNDC5 FOXS1 FST FUT7 GATA2 GBP4 GBP5 GDF10 GJA4 GPD1 GPIHBP1 GPR4 GPR84 GPRC5B GPT GSDMB GZMA GZMB GZMH GZMK H3C1 HAPLN3 HBA1 HBA2 HBB HCAR2 HES4 HEY1 HEYL HID1 HLA-B HLA-DOA HRCT1 HSPA12B HSPA6 HSPB6 HSPB7 ID1 IGFBP3 IGFBP7 IL1B IL27RA IL2RG IL32 IL33 IL6 INHBB IRX6 ITGA11 ITGA4 ITGAL ITGAX ITGB4 ITM2A JAG2 JAM2 KANK3 KCNA3 KCNIP2 KCNJ8 KCTD15 KDR KRT18 LAG3 LCP1 LDLR LGI4 LHX6 LIMS2 LIPE LMCD1 LOXL2 LRRC32 LRRC70 MAFF MAOA MAP1LC3C MAPK11 MAPK13 MARCKSL1 MATK MATN2 MCAM MDFI MEIS3 MEOX1 MEST MFAP5 MGLL MMP15 MMRN2 MXRA5 MYCT1 MYOC NBEAL2 NES NEURL1B NFKBID NID1 NKG7 NOS3 NOTCH3 NPR1 NR1D1 NRARP NUAK1 OLFML2A PACSIN3 PALM PCDH1 PCDHB8 PEAR1 PI16 PILRB PKN3 PLIN1 PLIN4 PLK2 PLVAP PODN PODXL POMC POSTN PPP1R14A PRF1 PRRG3 PTGIS PTPN7 PTPRB PTX3 RAC2 RAC3 RARRES2 RASAL3 RASIP1 RFLNB ROBO4 RRAD S100A12 S100B SAP25 SCN4B SEMA3F SEMA6B SEPTIN5 SH2D3C SHANK3 SLAMF7 SLAMF8 SLC2A3 SLCO2A1 SLFN13 SLPI SNCG SOX17 SOX18 SOX7 SPHK1 SPN SPNS2 SPOCK2 SPON2 SPP1 SPRY1 SPRY4 STC1 SULT1C4 SUSD2 SYTL1 TAGLN TBX2 TBX3 TFRC THBS1 THRSP TIE1 TINAGL1 TIPE1 TM4SF1 TM4SF18 TMEM132A TMEM204 TMEM88 TNFRSF4 TSPAN33 VWF WNT10B WNT11 ZAP70

Column: Data_Sheet_1.docx-1-SubA
Caption: custom scripts written in R. Resulting QC metrics and analysis can be found in **Supplementary Figures 1–4**  Click here for additional data file
Genes (403): ABLIM1 ACAP1 ACE ACTA2 ACTN1 ACVRL1 ADAM33 ADAM8 ADAMTS1 ADAMTS4 ADAMTS5 ADAMTSL5 ADH1B ADH1C ADIPOQ ADM5 ADRA2A ADRA2C AEN AIF1L AKAP12 AKNA AMOTL2 ANGPTL7 AOC3 AOX1 APLN APLNR APOD APOL3 AQP7 ARHGEF15 ARID5B ASPN ATF3 ATP2A3 AVPR1A BAHCC1 BAMBI BCL2A1 BCL6B BIRC3 BIRC5 BMP2 BTN3A1 BTNL9 C11orf21 C1QTNF2 C1QTNF3 C21orf91 C2CD4B C3 CA12 CALCRL CALHM5 CAMK2N1 CASKIN2 CAVIN2 CCDC163 CCIN CCL19 CCL2 CCL8 CCR2 CCR7 CCZ1B CD1C CD1D CD1E CD209 CD24 CD248 CD27 CD300LG CD34 CD36 CD3D CD3E CD48 CD69 CD7 CD79A CD79B CD8A CDC20 CDC42EP1 CDKN1A CDT1 CHAD CHRDL1 CIDEC CIMAP1C CKB CLDN5 CLEC10A CLEC5A CLIC3 CLSTN3 CNN1 CNN3 COL15A1 COL27A1 COL5A3 CRABP2 CRIM1 CRISPLD2 CSRNP1 CST6 CST7 CTHRC1 CTSW CX3CL1 CX3CR1 CXCL1 CXCL10 CXCL14 CXCL2 CXCL9 CXCR3 DACT2 DBN1 DCUN1D3 DGKE DHRS13 DIPK1B DLL4 DMRT2 DPP4 DTX4 DUSP2 DUSP4 DUSP5 EBF3 EFNA1 EFNB2 EGFL7 EHD2 EPHB3 ETS1 FABP4 FAM180B FAS FBLIM1 FBLN1 FBLN2 FBN1 FCN1 FGF7 FGFBP2 FLNC FMO2 FNDC1 FNDC5 FOSB FOSL1 FOSL2 FOXS1 FST FSTL1 FZD6 G0S2 GABRE GALNT15 GALNT16 GBP1 GBP4 GBP5 GDF10 GDPD3 GJA4 GJB6 GJD3 GNLY GP1BA GPD1 GPIHBP1 GPR17 GPR4 GPR68 GPR84 GPRC5B GZMA GZMB GZMH GZMK HAPLN3 HBA1 HBA2 HBB HCAR2 HEY1 HEY2 HEYL HIC1 HIP1R HLA-B HLX HOXC6 HOXD4 HOXD9 HRCT1 HSPA12B HSPB7 HSPG2 HYAL3 ICAM3 IGFBP3 IGFBP6 IGLL5 IL1B IL2RG IL32 IL33 IL6 IL7R INHBB IRX6 ISG20 ITGA4 ITGA7 ITGAL ITGAX ITGB3 ITGB7 ITIH5 ITM2A ITM2C JAG1 JAG2 JAK3 JCHAIN KCNA1 KCNA3 KCNA6 KCNIP2 KIF20A LAG3 LDLR LGI4 LIF LIMD2 LIMS2 LIPE LMCD1 LOX LOXL1 LOXL2 LOXL4 LRRC4 LRRC70 LYVE1 MAFF MAP1LC3C MARCKSL1 MATN2 MCAM MEIS3 MEOX1 MEST MFAP2 MFAP5 MKI67 MMP9 MPDZ MSX1 MT1H MYOC MZB1 NAMPT NBEAL2 NDST1 NES NFIL3 NID1 NKAPL NKG7 NLRC5 NOS3 NOTCH1 NOTCH3 NPR1 NR4A1 NRN1 NXPH3 OLFML1 OLFML2A OSM PACSIN3 PAFAH1B3 PALM PI16 PIK3C2B PILRB PIM1 PKDCC PKN3 PLAT PLD6 PLIN4 PLK2 PLPP1 PLXNB1 PNMA2 PODN PODXL PPP1R14A PRDM8 PRF1 PRRG3 PTGIS PTGS2 PTHLH PTPN7 RAC2 RAC3 RAI14 RAMP2 RARRES2 RASSF5 RETN RGS11 RGS16 RNASEH2A RNF207 S100A12 S100B S1PR2 S1PR4 SCN4B SCNN1D SCRN1 SEMA3G SEMA6B SEMA6C SEPTIN1 SEPTIN4 SERPINA1 SERTAD4 SFRP4 SH2D2A SH2D3C SIT1 SLAMF7 SLAMF8 SLC25A22 SLC2A3 SLC38A5 SLC44A2 SLC5A3 SLPI SMOC1 SNAI1 SOCS2 SOCS3 SOX17 SOX7 SPAG4 SPN SPOCK2 SPP1 SPRED3 SPRY1 SPRY4 STC1 STXBP1 SULT1C4 SYNM SYNPO SYTL1 TAP1 TBC1D10C TBKBP1 TBX3 TGFB3 TGM2 THBD THBS1 THRSP THY1 TIPE1 TK1 TLE2 TMEM121 TMEM47 TMEM88 TNFRSF18 TNFRSF4 TNFSF10 TOP2A TRAF3IP3 TRAF4 TSPAN11 TUBA4A VCAN VEGFA VENTX VGLL2 VN1R1 WNT10B WNT11 XPNPEP2 ZAP70 ZNF853
